Paper: PMC4785523
Source: Rummagene, which extracts columns of genes from supplementary tables. Genes are given as human symbols even where the study used another organism, and not in the table's order.

Column: hgv201418.nxml--Unnamed_0
Caption: ADCAs and most ARCAs are caused by conventional mutations within the coding region (see **Table 1**)  A summary of se veral CA subtypes, associated OMIM number, mutated genes, and function of the affected proteinATN1HTTPRNPJPH3ATXN1TBPATXN2ATXN3CACNA1AATXN7ATXN10PPP2R2BBEAN1NOP56ATXN8OSDNMT1CAMTA1NOL3ITM2BPAX6SPTBN2TTBK2KCNC3PRKCGITPR1KCND3PDYNEEF2FGF14AFG3L2TGM6APTXSETXPIK3R5ATMMRE11AATCAYSACSERCC8ERCC6COQ2FXNSIL1DNAJC19ABHD12TDP1SYNE1CABC1
Genes (27): ABHD12, AFG3L2, APTX, ATN1, ATXN1, ATXN10, ATXN3, ATXN7, CACNA1A, CAMTA1, CANT1, COQ8A, EEF2, FGF14, HTT, JPH3, KCNC3, NOP56, PDYN, PPP2R2B, PRKCG, SETX, SPTBN2, SYNE1, TGM6, TTBK2, TWNK

Column: hgv201418.nxml--Unnamed_2
Genes (47): ABHD12, AFG3L2, APTX, ATCAY, ATM, ATN1, ATXN1, ATXN10, ATXN2, ATXN3, ATXN7, BEAN1, CACNA1A, CAMTA1, COQ2, COQ8A, DNAJC19, DNMT1, EEF2, ERCC6, ERCC8, FGF14, FXN, HTT, ITM2B, ITPR1, JPH3, KCNC3, KCND3, MRE11, NOL3, NOP56, PAX6, PDYN, PIK3R5, PPP2R2B, PRKCG, PRNP, SACS, SETX, SIL1, SPTBN2, SYNE1, TBP, TDP1, TGM6, TTBK2
